Source: Rummagene, which extracts columns of genes from supplementary tables. Genes are given as human symbols even where the study used another organism, and not in the table's order.

Genes (341): AARS2, ABCB10, ABCG5, ABCG8, ABHD12, ABRACL, ACAT2, ACP1, ACSS1, ADAM17, ADAT2, ADGB, ADGRG6, ADI1, ADSS2, AFDN, AGPAT4, AGPAT5, AGT, AIG1, ALDH8A1, ALKAL2, AMD1, ANGEL2, APLF, APOB, ARFGEF3, ARHGAP18, ARID1B, ASF1A, ASRGL1, ATF3, ATL2, ATP6V1C2, B3GALNT2, BABAM2, BACH2, BATF3, BCKDHB, BEND3, BIRC6, BMP5, BPNT1, BTBD3, BTBD9, CAMKMT, CAPN2, CASP8AP2, CCDC28A, CCT4, CD164, CD2AP, CDC42BPA, CDC50A, CDK19, CEBPZ, CEP43, CEP57L1, CFAP61, CHAC2, CILK1, CITED2, CLN8, CMPK2, CMTR1, COL10A1, COL19A1, CRLS1, CRNKL1, CST7, CUL9, DAAM2, DACT2, DCPH1, DEGS1, DESI2, DISC1, DISP1, DNAAF10, DPY30, DTD1, DYNC2LI1, E2F6, ECHDC1, EDARADD, EEF1A1, EGLN1, EHBP1, EIF2AK2, EIF4A3, ELOVL5, EML4, ENAH, ENPP1, ENPP3, ENTPD6, EPAS1, EPB41L2, EPCAM, EPM2A, EPRS1, ERMARD, ERO1B, ESR1, ESRRG, ETAA1, EYS, EZR, FAM110C, FAM120B, FAM135A, FAM161A, FAM184A, FAM89A, FBXO11, FBXO30, FBXO9, FEZ2, FIG4, FLVCR1, FRMD1, FUCA2, GALM, GCFC2, GEMIN6, GINM1, GLO1, GNMT, GNPAT, GPATCH11, GPATCH2, GPR137B, GREM2, GTF2H5, HAO1, HBS1L, HDDC2, HECA, HHAT, HINT3, HSF2, IAH1, IARS2, IBTK, ID2, IFNGR1, IGF2R, INTS7, ITGB1BP1, ITSN2, IYD, KCNG3, KCNK12, KIDINS220, KIF16B, KIF26B, KIZ, KLC4, KLHDC3, LAMA2, LAMA4, LBH, LBR, LCLAT1, LDAH, LGALS8, LGALSL, LIN9, LPGAT1, LPIN1, LRPPRC, LTV1, LYPLAL1, MACROD2, MAL, MAN1A1, MAP3K21, MAP3K5, MAP3K7, MAP7, MCFD2, MDN1, ME1, MED23, METTL24, MIA3, MKKS, MPC1, MRPS10, MRPS18A, MSH6, MTA3, MTO1, MTR, NANP, NDUFAF4, NENF, NRXN1, NSL1, NT5DC1, NT5E, NTPCR, NUS1, ORC3, OSTM1, PACC1, PAK5, PARP1, PDCD2, PDIA6, PDSS2, PEX13, PGM3, PHACTR2, PHF3, PHIP, PLCB1, PLCB4, PLEK, PLEKHH2, PM20D2, POLH, POLR1B, PPP3R1, PREPL, PRKD3, PRKN, PROKR1, PRSS35, PTPN14, PUS10, PXDN, QKI, RAB1A, RAB23, RAB32, RAB3GAP2, RALGAPA2, RBKS, RD3, REV3L, RHOQ, RHOU, RIN2, RMDN2, RMND1, RNASEH1, RNF144A, RPF2, RPS6KC1, RPS7, RRBP1, RSPO3, RYR2, SDC1, SEC23B, SEC63, SERAC1, SERINC1, SERTAD2, SGK1, SH3BGRL2, SHLD1, SLC16A10, SLC17A5, SLC18B1, SLC22A16, SLC24A3, SLC29A1, SLC2A12, SLC30A1, SLC4A1AP, SLC60A2, SLC66A3, SLC8A1, SLX4IP, SMIM26, SMPDL3A, SNX14, SNX5, SOD2, SOS1, SPAST, SPTBN1, STUM, STX7, STXBP5, SYNE1, SYT14, TAB2, TAF1A, TAF5L, TARBP1, TBCE, TBP, TBPL1, TCF21, TCP1, TENT5A, TFB1M, TFB2M, TGFB2, THEMIS, TMEM18, TMEM181, TMEM242, TNFAIP3, TNFRSF21, TOMM20, TP53BP2, TP53I3, TRAF3IP2, TRIB2, TRIM67, TRMT61B, TSNAX, TTC7A, TTL, UBR2, UGP2, URB2, USH2A, USP45, UTP25, VEGFA, VIT, VRK2, WDPCP, WDR26, WDR27, WDR35, WDR43, WTAP, XDH, XPO1, XPO5, XRN2, YIPF4, ZBTB24, ZC3H12D, ZUP1
Column: elife-79387-supp6.xlsx-Males_Liver_2vs2m-gene_name
Caption: morphs (lists of genes showing differential expression or allelic bias can be found in **Supplementary file 6**)  Significant differential expression and allelic bias gene lists

Genes (952): AARS2, ABCB10, ABCC10, ABCG5, ABCG8, ABHD12, ABRACL, ACAT2, ACBD3, ACP1, ACSS1, ACTA1, ACTN2, ACTR2, ACYP2, ADAM17, ADAT2, ADGB, ADGRB3, ADGRF5, ADGRG6, ADI1, ADSS2, AFDN, AFG1L, AFTPH, AGPAT4, AGPAT5, AGT, AHCTF1, AHI1, AIDA, AIG1, AK9, AKAP12, AKAP7, AKIRIN2, AKT3, ALDH8A1, ALK, ALKAL2, AMD1, ANAPC1, ANGEL2, ANGPT2, ANKEF1, ANKRD6, ANKRD66, APLF, APMAP, APOB, ARFGEF3, ARHGAP18, ARHGEF10, ARHGEF33, ARID1B, ARID4B, ARMC2, ARV1, ASAP2, ASB3, ASCC3, ASF1A, ASRGL1, ATAD2B, ATF3, ATG5, ATL2, ATP6V1C2, B3GALNT2, B3GAT2, B3GNT2, BABAM2, BACH2, BAG2, BATF3, BCKDHB, BCL11A, BCL2L11, BCLAF1, BEND3, BEND6, BFSP1, BICRAL, BIRC6, BLK, BMP2, BMP5, BORCS6, BPNT1, BROX, BTBD3, BTBD9, BUB1, C1D, CALHM4, CALM2, CALML4, CAMKMT, CAPN11, CAPN13, CAPN14, CAPN2, CAPN9, CASP8AP2, CCDC167, CCDC170, CCDC28A, CCDC85A, CCDC88A, CCN2, CCN6, CCNC, CCR6, CCSAP, CCT4, CD109, CD164, CD24, CD2AP, CDC40, CDC42BPA, CDC42EP3, CDC50A, CDC5L, CDK19, CEBPZ, CENPF, CENPQ, CENPW, CEP162, CEP170, CEP43, CEP57L1, CEP68, CEP85L, CFAP206, CFAP36, CFAP61, CGA, CGAS, CHAC2, CHGB, CHRM3, CILK1, CITED2, CLDN20, CLIC5, CLIP4, CLN6, CLN8, CLVS2, CMPK2, CMTR1, CNIH3, CNIH4, CNKSR3, CNPY3, CNR1, CNRIP1, CNST, COG2, COL10A1, COL12A1, COL19A1, COL21A1, COL9A1, COLEC11, COMMD1, COQ3, COQ8A, CPSF3, CRIM1, CRIPT, CRLS1, CRNKL1, CRYBG1, CSMD1, CST7, CTSB, CUL9, CYRIA, CYS1, DAAM2, DACT2, DCBLD1, DCPH1, DDO, DDX1, DDX43, DEGS1, DESI2, DHX57, DISC1, DISP1, DLGAP2, DLK2, DLL1, DNAAF10, DNAH8, DOP1A, DPY30, DRC1, DRC5, DRC8, DSE, DST, DSTN, DTD1, DTL, DUSP10, DYNC2LI1, DYNLT1, DZANK1, E2F6, ECHDC1, EDARADD, EEF1A1, EFEMP1, EFHC1, EGLN1, EHBP1, EHD3, EIF2AK2, EIF2B4, EIF4A3, EIPR1, ELOVL4, ELOVL5, EML4, EML6, ENAH, ENPP1, ENPP3, ENPP4, ENPP5, ENTPD6, EPAS1, EPB41L2, EPCAM, EPHA7, EPHX1, EPM2A, EPRS1, ERICH1, ERLEC1, ERMARD, ERO1B, ESF1, ESR1, ESRRG, ETAA1, EVA1A, EXO1, EXOC8, EXTL3, EYA4, EYS, EZR, FABP7, FAM110C, FAM120B, FAM135A, FAM161A, FAM162B, FAM167A, FAM184A, FAM228B, FAM89A, FANCL, FAXC, FBLN7, FBXL4, FBXO11, FBXO25, FBXO28, FBXO30, FBXO48, FBXO5, FBXO9, FDFT1, FEM1B, FERMT1, FEZ2, FHL5, FIG4, FILIP1, FKBP1B, FLRT3, FLVCR1, FMN2, FNDC1, FNDC4, FOSL2, FOXN2, FOXO3, FRK, FRMD1, FUCA2, FUT9, FYN, FZD3, GABRR1, GALM, GALNT14, GALNT2, GATA4, GCFC2, GCLC, GCM1, GDF7, GEMIN6, GEN1, GFRAL, GGPS1, GINM1, GINS1, GJA1, GJA10, GJB7, GJE1, GLO1, GLP1R, GNG4, GNMT, GNPAT, GOPC, GPATCH11, GPATCH2, GPCPD1, GPN1, GPR137B, GPR6, GPR63, GPRC6A, GREB1, GREM2, GRHL1, GRIK2, GRM1, GTF2H5, GTF3C2, GTF3C6, GTPBP2, GZF1, HAAO, HACE1, HADHA, HADHB, HAO1, HBS1L, HCRTR2, HDAC2, HDDC2, HEATR1, HEATR5B, HECA, HEY2, HHAT, HINT3, HIVEP2, HLX, HMBOX1, HMGCLL1, HMGN3, HNRNPLL, HNRNPU, HPCAL1, HS1BP3, HS3ST5, HSF2, HSP90AB1, HTR1B, HTR1E, IAH1, IARS2, IBTK, ID2, IFNGR1, IFT172, IGF2R, IL17A, IL20RA, IL22RA2, IMPG1, INTS7, IPCEF1, IRAK1BP1, ISM1, ITGB1BP1, ITPKB, ITSN2, IYD, JAG1, KAT14, KATNA1, KBTBD11, KCNF1, KCNG3, KCNH1, KCNK1, KCNK12, KCNK2, KCNK5, KCNQ5, KCNS3, KCTD3, KHDRBS2, KIAA0408, KIDINS220, KIF13B, KIF16B, KIF25, KIF26B, KIF6, KIZ, KLC4, KLF11, KLHDC3, KLHL29, KLHL31, KLHL32, KPNA5, L3MBTL3, LAMA2, LAMA4, LAMP5, LAPTM4A, LATS1, LBH, LBR, LCA5, LCLAT1, LDAH, LDLRAP1, LGALS8, LGALSL, LGSN, LHCGR, LIN28B, LIN9, LMBRD1, LPGAT1, LPIN1, LRATD1, LRFN2, LRP11, LRPPRC, LRRC1, LRRC73, LRRN4, LTBP1, LTV1, LYPLAL1, LYRM2, LYST, MACROD2, MAD2L1BP, MAL, MALL, MAN1A1, MANEA, MAP10, MAP1LC3C, MAP3K21, MAP3K4, MAP3K5, MAP3K7, MAP4K3, MAP7, MARK1, MAS1, MATN3, MBOAT2, MCFD2, MCM3, MCM8, MCM9, MDGA1, MDH1, MDN1, ME1, MED23, MEI4, MEIS1, MEMO1, MEP1A, MERTK, METTL24, MFSD2B, MGME1, MIA3, MIXL1, MKKS, MLIP, MMS22L, MMUT, MOCS1, MOXD1, MPC1, MPV17, MRAP2, MRPL14, MRPL18, MRPL19, MRPL2, MRPL33, MRPS10, MRPS18A, MRPS5, MSGN1, MSH2, MSH5, MSH6, MSRA, MTA3, MTCL3, MTFR2, MTHFD1L, MTIF2, MTMR9, MTO1, MTR, MTRF1L, MYB, MYCN, MYCT1, MYO6, MYOM2, MYT1L, NANP, NBAS, NCOA7, NDUFAF4, NDUFAF5, NDUFAF7, NEIL2, NEK2, NENF, NFKBIE, NHSL1, NID1, NKAIN2, NMBR, NOL10, NOX3, NPAS4, NPHP1, NR2E1, NRBP1, NRXN1, NSL1, NT5DC1, NT5E, NTPCR, NUP133, NUP43, NUS1, NVL, ODC1, OGFRL1, OLIG3, OPN3, OPN5, OPRM1, ORC3, OSR1, OSTM1, OVOL2, PACC1, PACRG, PAK5, PAPOLG, PAQR8, PARP1, PAX1, PCARE, PCMT1, PCNX2, PCSK2, PDCD2, PDE10A, PDE7B, PDIA6, PDSS2, PELI1, PEX13, PEX3, PEX6, PEX7, PGBD5, PGM3, PHACTR2, PHF10, PHF3, PHIP, PIGF, PIGM, PINX1, PKDCC, PKHD1, PKIB, PLA2G7, PLAGL1, PLB1, PLCB1, PLCB4, PLD5, PLEK, PLEKHG1, PLEKHH2, PLN, PM20D2, PNISR, PNLDC1, PNO1, PNPT1, PNRC1, POLH, POLR1B, POLR1C, POLR3F, POPDC1, POPDC3, PPIL4, PPM1B, PPM1G, PPP1CB, PPP1R14C, PPP1R21, PPP2R5A, PPP2R5D, PPP3R1, PPP4R3B, PRDM1, PRDM13, PREP, PREPL, PRIM2, PRKCE, PRKD3, PRKN, PROKR1, PROX1, PRPH2, PRSS35, PSEN2, PSMB1, PSME4, PTCHD4, PTK7, PTP4A1, PTPN14, PTPRK, PUM2, PUS10, PXDN, PYGB, QKI, QPCT, QRSL1, RAB1A, RAB23, RAB32, RAB3GAP2, RAB4A, RAD51AP2, RALGAPA2, RARS2, RASGRP3, RBKS, RBM34, RCAN2, RCOR3, RD3, REL, REPS1, REV3L, RFX6, RGS17, RGS7, RHAG, RHOB, RHOQ, RHOU, RIMS1, RIN2, RIPPLY2, RMDN2, RMND1, RNASEH1, RNASET2, RNF144A, RNF146, RNF8, RNGTT, ROCK2, ROS1, RP1L1, RPF2, RPS12, RPS27A, RPS6KA2, RPS6KC1, RPS7, RRAGD, RRBP1, RRM2, RRP15, RRP36, RSAD2, RSPH3, RSPH9, RSPO3, RTN4, RTN4IP1, RUNX2, RWDD1, RWDD2A, RYR2, SACK1B, SAMD3, SANBR, SCAF8, SCCPDH, SCML4, SDC1, SDCCAG8, SDE2, SDHAF4, SEC23B, SEC63, SELENOI, SENP6, SERAC1, SERINC1, SERTAD2, SERTAD4, SESN1, SF3B5, SF3B6, SFT2D1, SGK1, SH3BGRL2, SH3YL1, SHLD1, SHPRH, SIM1, SIPA1L2, SIX3, SLC16A10, SLC17A5, SLC18B1, SLC1A4, SLC22A16, SLC22A2, SLC22A3, SLC22A7, SLC24A3, SLC25A27, SLC29A1, SLC2A12, SLC30A1, SLC30A10, SLC30A6, SLC35A1, SLC35B2, SLC35D3, SLC35F1, SLC35F3, SLC3A1, SLC4A1AP, SLC60A2, SLC66A3, SLC8A1, SLX4IP, SMAP1, SMC6, SMIM26, SMIM28, SMIM8, SMOC2, SMPDL3A, SMYD2, SMYD3, SNAP25, SNAP91, SNRPB2, SNTG2, SNX14, SNX17, SNX3, SNX5, SNX9, SOBP, SOCS5, SOD2, SOS1, SOX7, SPAST, SPATA17, SPDYA, SPRED2, SPRTN, SPTBN1, SPTLC3, SRBD1, SRD5A2, SRF, SRP9, SRSF7, STMN4, STRN, STUM, STX11, STX7, STXBP5, SUPT3H, SUPT7L, SUSD4, SYNCRIP, SYNDIG1, SYNE1, SYNJ2, SYT14, SYTL3, TAB2, TAF1A, TAF1B, TAF5L, TARBP1, TASP1, TATDN3, TBC1D32, TBCC, TBCE, TBP, TBPL1, TBX18, TBXT, TCF21, TCP1, TDRD15, TDRD6, TDRP, TENT5A, TFAP2B, TFAP2D, TFB1M, TFB2M, TGFB2, THADA, THBS2, THEMIS, TIAM2, TINAG, TJAP1, TLR5, TMEM151B, TMEM17, TMEM18, TMEM181, TMEM200A, TMEM242, TMEM63A, TMEM63B, TMX4, TNFAIP3, TNFRSF21, TOMM20, TP53BP2, TP53I3, TPBG, TPO, TRAF3IP2, TRAF5, TRAM2, TRAPPC12, TRAPPC3L, TRDN, TRERF1, TRIB2, TRIM67, TRMT11, TRMT6, TRMT61B, TSLIG3A, TSNAX, TSTD3P, TTBK1, TTC13, TTC27, TTC32, TTC7A, TTK, TTL, TUBE1, TULP4, UBE2J1, UBE3D, UBR2, UBXN2A, UFL1, UGP2, UNC93A, URB2, USH2A, USP34, USP45, UST, UTP25, UTRN, VASH2, VEGFA, VGLL2, VIP, VIT, VPS54, VRK2, VSNL1, VSX1, VTA1, WASF1, WDCP, WDPCP, WDR26, WDR27, WDR35, WDR43, WDR64, WTAP, XDH, XKR5, XKR6, XPO1, XPO5, XRN2, YIPF3, YIPF4, YPEL5, YWHAQ, ZBTB18, ZBTB2, ZBTB24, ZC3H12D, ZC3H6, ZDHHC14, ZFAND3, ZNF292, ZNF318, ZNF512, ZUP1
Column: elife-79387-fig2-data7.txt--gene_name
Caption: RNAseq allele specific expression data in long format

Genes (912): AARS2, ABCB10, ABCC10, ABCG5, ABHD12, ABRACL, ACAT2, ACBD3, ACP1, ACSS1, ACTA1, ACTN2, ACTR2, ACYP2, ADAM17, ADAT2, ADGB, ADGRB3, ADGRF5, ADGRG6, ADI1, ADSS2, AFDN, AFG1L, AFTPH, AGPAT4, AGPAT5, AGT, AHCTF1, AHI1, AIDA, AIG1, AK9, AKAP12, AKAP7, AKIRIN2, AKT3, ALDH8A1, ALK, ALKAL2, AMD1, ANAPC1, ANGEL2, ANGPT2, ANKRD6, ANKRD66, APLF, APMAP, APOB, ARFGEF3, ARHGAP18, ARHGEF33, ARID1B, ARID4B, ARMC2, ARV1, ASAP2, ASB3, ASCC3, ASF1A, ASRGL1, ATAD2B, ATF3, ATG5, ATL2, ATP6V1C2, B3GALNT2, B3GAT2, BABAM2, BACH2, BAG2, BATF3, BCKDHB, BCL11A, BCL2L11, BCLAF1, BEND6, BFSP1, BICRAL, BIRC6, BLK, BMP2, BMP5, BORCS6, BPNT1, BROX, BTBD3, BTBD9, C1D, CALHM4, CALM2, CALML4, CAMKMT, CAPN11, CAPN13, CAPN14, CAPN2, CASP8AP2, CCDC167, CCDC170, CCDC28A, CCDC85A, CCDC88A, CCN2, CCN6, CCNC, CCR6, CCSAP, CCT4, CD109, CD164, CD24, CD2AP, CDC40, CDC42BPA, CDC42EP3, CDC50A, CDC5L, CDK19, CEBPZ, CENPF, CENPQ, CENPW, CEP162, CEP170, CEP43, CEP57L1, CEP68, CEP85L, CFAP36, CFAP61, CGA, CGAS, CHAC2, CHRM3, CILK1, CITED2, CLDN20, CLIC5, CLIP4, CLN6, CLVS2, CMPK2, CMTR1, CNIH3, CNIH4, CNKSR3, CNPY3, CNR1, CNRIP1, CNST, COG2, COL10A1, COL12A1, COL19A1, COL21A1, COL9A1, COLEC11, COQ3, COQ8A, CPSF3, CRIPT, CRLS1, CRNKL1, CRYBG1, CSMD1, CST7, CTSB, CUL9, CYRIA, CYS1, DAAM2, DACT2, DCBLD1, DCPH1, DDO, DDX1, DDX43, DEGS1, DESI2, DHX57, DISC1, DISP1, DLGAP2, DLK2, DLL1, DNAAF10, DNAH8, DOP1A, DPY30, DRC1, DRC5, DSE, DST, DSTN, DTD1, DTL, DUSP10, DYNC2LI1, DYNLT1, DZANK1, E2F6, ECHDC1, EDARADD, EEF1A1, EFEMP1, EFHC1, EGLN1, EHBP1, EHD3, EIF2AK2, EIF2B4, EIF4A3, EIPR1, ELOVL4, ELOVL5, EML4, EML6, ENAH, ENPP1, ENPP3, ENPP4, ENPP5, ENTPD6, EPAS1, EPB41L2, EPCAM, EPHA7, EPHX1, EPM2A, EPRS1, ERICH1, ERLEC1, ERMARD, ERO1B, ESF1, ESR1, ESRRG, ETAA1, EVA1A, EXO1, EXOC8, EXTL3, EYA4, EYS, EZR, FABP7, FAM110C, FAM120B, FAM135A, FAM161A, FAM162B, FAM167A, FAM184A, FAM228B, FANCL, FAXC, FBLN7, FBXL4, FBXO11, FBXO25, FBXO28, FBXO30, FBXO48, FBXO5, FBXO9, FDFT1, FEM1B, FERMT1, FEZ2, FHL5, FIG4, FILIP1, FKBP1B, FLRT3, FLVCR1, FMN2, FNDC1, FNDC4, FOSL2, FOXN2, FOXO3, FRMD1, FUCA2, FUT9, FYN, FZD3, GABRR1, GALM, GALNT14, GALNT2, GCFC2, GCLC, GDF7, GEMIN6, GEN1, GFRAL, GGPS1, GINM1, GINS1, GJA1, GJB7, GJE1, GLO1, GLP1R, GNG4, GNMT, GNPAT, GOPC, GPATCH11, GPATCH2, GPCPD1, GPN1, GPR137B, GPR6, GPR63, GPRC6A, GREB1, GREM2, GRHL1, GRIK2, GRM1, GTF2H5, GTF3C2, GTF3C6, GTPBP2, GZF1, HACE1, HADHA, HADHB, HAO1, HBS1L, HCRTR2, HDAC2, HDDC2, HEATR1, HEATR5B, HECA, HEY2, HHAT, HINT3, HIVEP2, HLX, HMBOX1, HMGCLL1, HMGN3, HNRNPLL, HNRNPU, HPCAL1, HS3ST5, HSF2, HSP90AB1, HTR1B, HTR1E, IAH1, IARS2, IBTK, ID2, IFNGR1, IFT172, IGF2R, IL20RA, IL22RA2, IMPG1, INTS7, IPCEF1, IRAK1BP1, ISM1, ITGB1BP1, ITPKB, ITSN2, IYD, JAG1, KAT14, KATNA1, KBTBD11, KCNF1, KCNG3, KCNH1, KCNK1, KCNK12, KCNK2, KCNK5, KCNQ5, KCNS3, KCTD3, KIF13B, KIF16B, KIF25, KIF26B, KIF6, KIZ, KLC4, KLF11, KLHL29, KLHL32, KPNA5, L3MBTL3, LAMA2, LAMA4, LAMP5, LAPTM4A, LATS1, LBH, LBR, LCA5, LCLAT1, LDAH, LDLRAP1, LGALS8, LGALSL, LGSN, LHCGR, LIN28B, LIN9, LMBRD1, LPGAT1, LPIN1, LRATD1, LRFN2, LRP11, LRPPRC, LRRC1, LRRC73, LRRN4, LTBP1, LTV1, LYPLAL1, LYRM2, LYST, MACROD2, MAD2L1BP, MAL, MAN1A1, MANEA, MAP10, MAP1LC3C, MAP3K21, MAP3K4, MAP3K5, MAP3K7, MAP4K3, MAP7, MARK1, MATN3, MBOAT2, MCFD2, MCM3, MCM8, MCM9, MDGA1, MDH1, MDN1, ME1, MED23, MEI4, MEIS1, MEMO1, MEP1A, MERTK, METTL24, MGME1, MIA3, MIXL1, MKKS, MLIP, MMS22L, MMUT, MOCS1, MOXD1, MPC1, MPV17, MRAP2, MRPL14, MRPL18, MRPL19, MRPL2, MRPL33, MRPS10, MRPS18A, MRPS5, MSGN1, MSH2, MSH5, MSH6, MSRA, MTA3, MTCL3, MTFR2, MTHFD1L, MTIF2, MTMR9, MTO1, MTR, MTRF1L, MYB, MYCN, MYCT1, MYO6, MYOM2, MYT1L, NANP, NBAS, NCOA7, NDUFAF4, NDUFAF5, NDUFAF7, NEIL2, NEK2, NENF, NHSL1, NID1, NKAIN2, NMBR, NOL10, NOX3, NPHP1, NR2E1, NRBP1, NRXN1, NSL1, NT5DC1, NT5E, NTPCR, NUP133, NUP43, NUS1, NVL, ODC1, OGFRL1, OLIG3, OPN3, OPN5, OPRM1, ORC3, OSR1, OSTM1, OVOL2, PACC1, PACRG, PAK5, PAPOLG, PAQR8, PARP1, PAX1, PCMT1, PCNX2, PCSK2, PDCD2, PDE10A, PDE7B, PDIA6, PDSS2, PELI1, PEX13, PEX3, PEX6, PEX7, PGBD5, PGM3, PHACTR2, PHF10, PHF3, PHIP, PIGF, PIGM, PINX1, PKDCC, PKHD1, PKIB, PLA2G7, PLAGL1, PLB1, PLCB1, PLCB4, PLD5, PLEK, PLEKHG1, PLEKHH2, PLN, PM20D2, PNISR, PNLDC1, PNO1, PNPT1, PNRC1, POLH, POLR1B, POLR1C, POLR3F, POPDC1, POPDC3, PPIL4, PPM1B, PPM1G, PPP1CB, PPP1R14C, PPP1R21, PPP2R5A, PPP2R5D, PPP3R1, PPP4R3B, PRDM1, PRDM13, PREP, PREPL, PRIM2, PRKCE, PRKD3, PRKN, PROKR1, PROX1, PRPH2, PRSS35, PSEN2, PSMB1, PSME4, PTCHD4, PTK7, PTP4A1, PTPN14, PTPRK, PUM2, PUS10, PXDN, PYGB, QKI, QPCT, QRSL1, RAB1A, RAB23, RAB32, RAB3GAP2, RAB4A, RAD51AP2, RALGAPA2, RARS2, RASGRP3, RBKS, RBM34, RCAN2, RCOR3, RD3, REL, REPS1, REV3L, RFX6, RGS17, RGS7, RHAG, RHOB, RHOQ, RHOU, RIMS1, RIN2, RIPPLY2, RMDN2, RMND1, RNASEH1, RNASET2, RNF144A, RNF146, RNGTT, ROCK2, ROS1, RP1L1, RPF2, RPS12, RPS27A, RPS6KA2, RPS6KC1, RPS7, RRAGD, RRBP1, RRM2, RRP15, RRP36, RSAD2, RSPH3, RSPH9, RSPO3, RTN4, RTN4IP1, RUNX2, RWDD1, RWDD2A, RYR2, SACK1B, SAMD3, SANBR, SCCPDH, SCML4, SDC1, SDCCAG8, SDE2, SDHAF4, SEC23B, SEC63, SELENOI, SENP6, SERAC1, SERINC1, SERTAD2, SERTAD4, SESN1, SF3B5, SFT2D1, SGK1, SH3BGRL2, SH3YL1, SHLD1, SHPRH, SIM1, SIPA1L2, SIX3, SLC16A10, SLC17A5, SLC18B1, SLC1A4, SLC22A16, SLC22A3, SLC22A7, SLC24A3, SLC25A27, SLC29A1, SLC2A12, SLC30A1, SLC30A10, SLC30A6, SLC35A1, SLC35B2, SLC35D3, SLC35F1, SLC35F3, SLC3A1, SLC4A1AP, SLC60A2, SLC66A3, SLC8A1, SLX4IP, SMAP1, SMC6, SMIM26, SMIM28, SMIM8, SMOC2, SMPDL3A, SMYD2, SMYD3, SNAP25, SNAP91, SNRPB2, SNTG2, SNX14, SNX17, SNX3, SNX5, SNX9, SOBP, SOCS5, SOD2, SOS1, SOX7, SPAST, SPATA17, SPDYA, SPRED2, SPRTN, SPTBN1, SPTLC3, SRBD1, SRD5A2, SRF, SRP9, SRSF7, STMN4, STRN, STUM, STX11, STX7, STXBP5, SUPT3H, SUPT7L, SUSD4, SYNCRIP, SYNDIG1, SYNE1, SYNJ2, SYT14, SYTL3, TAB2, TAF1A, TAF1B, TAF5L, TARBP1, TASP1, TATDN3, TBC1D32, TBCC, TBCE, TBP, TBPL1, TBX18, TBXT, TCP1, TDRD15, TDRD6, TDRP, TENT5A, TFAP2B, TFAP2D, TFB1M, TFB2M, TGFB2, THADA, THBS2, TIAM2, TINAG, TJAP1, TMEM151B, TMEM17, TMEM18, TMEM181, TMEM200A, TMEM242, TMEM63A, TMEM63B, TMX4, TNFAIP3, TNFRSF21, TOMM20, TP53BP2, TP53I3, TPBG, TPO, TRAF3IP2, TRAF5, TRAM2, TRAPPC12, TRAPPC3L, TRDN, TRERF1, TRIB2, TRIM67, TRMT11, TRMT6, TRMT61B, TSLIG3A, TSNAX, TSTD3P, TTBK1, TTC13, TTC27, TTC32, TTC7A, TTK, TTL, TUBE1, TULP4, UBE2J1, UBE3D, UBR2, UBXN2A, UFL1, UGP2, URB2, USH2A, USP34, USP45, UST, UTP25, UTRN, VASH2, VEGFA, VGLL2, VIP, VIT, VPS54, VRK2, VSNL1, VSX1, VTA1, WASF1, WDCP, WDPCP, WDR26, WDR27, WDR35, WDR43, WDR64, WTAP, XDH, XKR5, XKR6, XPO1, XPO5, XRN2, YIPF3, YIPF4, YPEL5, YWHAQ, ZBTB18, ZBTB2, ZBTB24, ZC3H12D, ZC3H6, ZDHHC14, ZFAND3, ZNF292, ZNF318, ZNF512, ZUP1
Column: elife-79387-fig4-data2.txt--gene_name
Caption: RNAseq allele specific expression data for brain in long format merged with morph bias and H-scan values

Paper: PMC9427109 (part 3 of 3)
